Paper: PMC10910061
Gene lists read by software from the paper's tables and supplementary files (Rummagene). Names were converted to human gene symbols, whatever the organism studied; row order is not kept.

Column: mmc1.pdf-2-Unnamed_0; mmc2.pdf-9-Unnamed_0
Genes (8): AIPL1 CRX GRK1 PDE6A PDE6B PDE6C PDE6G PDE6H
